Paper: PMC8889743 (part 2 of 2)
Gene lists read by software from the paper's tables and supplementary files (Rummagene). Names were converted to human gene symbols, whatever the organism studied; row order is not kept.

Column: 12943_2022_1546_MOESM7_ESM.xlsx-Table_S10-Unnamed_6
Caption: Considering that most circRNAs were discovered at low frequency and expressed at low levels, 1**7**  Additional file 7: Table S10. The expression profiles of 30 circRNAs that ubiquitously expressed in normal tissues
Genes (28): BABAM1, C2orf15, CAMSAP1, CAPZA1, CCT2, DENND1B, ECPAS, EPS15, ERCC6L2, ILRUN, INTS6L, KMT2C, PDS5A, PICALM, PPP4R1, PPP4R3A, PRMT5, QSER1, RARS1, SPPL3, STK3, TBCD, TMEM138, TPST1, UBE2G1, UBE3A, USP33, XRN2

Column: 12943_2022_1546_MOESM5_ESM.xlsx-Table_S8-Unnamed_5
Caption: one tissue and quantified the tissue specificity of each gene with TSI. In total, 1**5**  Additional file 5: Table S8. The expression profiles of 1590 protein-coding genes that ubiquitously expressed in normal tissues
Genes (1586): AAMP, AAR2, ABCB7, ABCD4, ABCF3, ACAD9, ACOT8, ACOX3, ACP1, ACSF3, ACTN4, ACTR10, ACTR1A, ACTR1B, ADAM15, ADH5, ADIPOR2, ADRM1, ADSL, AEBP2, AGO2, AHCTF1, AHSA1, AKAP10, AKIRIN1, AKT1, ALG3, ALKBH5, AMBRA1, AMD1, AMDHD2, AMFR, ANAPC1, ANAPC11, ANAPC2, ANAPC4, ANAPC5, ANGEL2, ANKHD1-EIF4EBP3, ANKMY2, ANKRD13C, ANKRD17, ANKRD28, ANP32A, ANP32E, ANXA4, ANXA6, ANXA7, AP1B1, AP1G1, AP1M1, AP2A2, AP3D1, AP3M1, AP4B1, APH1A, API5, APPL1, APRT, APTX, AQR, ARAF, ARB2A, ARCN1, ARF1, ARF5, ARFGAP1, ARFGAP2, ARFGEF1, ARFIP2, ARFRP1, ARHGAP1, ARHGAP12, ARHGAP17, ARHGAP35, ARHGEF11, ARID2, ARIH1, ARIH2, ARL16, ARL5A, ARMC10, ARMC8, ARMH3, ARPC1A, ARPC4, ARSA, ASB8, ASCC1, ASH1L, ASH2L, ASNSD1, ASPH, ATAD1, ATF2, ATF6, ATG101, ATG12, ATG16L1, ATG2B, ATG3, ATG4B, ATG9A, ATIC, ATM, ATMIN, ATP5MC1, ATP5MJ, ATP6V0B, ATP9B, ATXN1, ATXN10, ATXN2, ATXN2L, AUH, AUP1, AUTS2, AVPI1, AZI2, AZIN1, B4GALT3, BABAM1, BABAM2, BAD, BAG5, BAZ1B, BCAP31, BCAR1, BCAS3, BCL2L13, BCLAF1, BET1, BIN3, BIRC2, BIRC6, BIVM, BLCAP, BLMH, BLTP1, BLTP2, BMI1, BMP1, BPNT2, BRD1, BRD3, BRD4, BROX, BSDC1, BTAF1, BTF3L4, BUB3, BUD23, BZW1, C11orf58, C11orf68, C12orf57, C1QBP, C22orf39, C2CD5, C6orf120, C6orf62, C9orf72, CACUL1, CAMLG, CAND1, CAPRIN1, CARS1, CARS2, CBLB, CBX3, CBY1, CCAR2, CCDC117, CCDC25, CCDC47, CCDC50, CCDC91, CCM2, CCNC, CCNH, CCNK, CCNL2, CCNT1, CCNT2, CCNY, CCPG1, CCSER2, CCT3, CCT4, CCT7, CDC123, CDC16, CDC34, CDC37, CDC40, CDC42, CDC42BPB, CDC73, CDIPT, CDK12, CDK13, CDK5RAP1, CDK5RAP2, CDKN1B, CDYL, CELF1, CENPB, CENPT, CEP192, CEP57, CEP68, CEPT1, CERS5, CFAP20, CHCHD2, CHCHD3, CHCHD7, CHD1, CHD3, CHD8, CHD9, CHERP, CHID1, CHMP1B, CHMP2A, CHMP2B, CHMP5, CHURC1, CIAO1, CIAO2B, CIAO3, CIAPIN1, CIC, CISD2, CIZ1, CLASRP, CLCC1, CLCN7, CLEC16A, CLINT1, CLOCK, CLPP, CLPTM1, CLTA, CMIP, CMTM6, CMTR1, CNBP, CNNM3, CNOT10, CNOT2, CNOT4, CNOT6L, CNOT9, CNPY2, CNPY3, CNST, COA1, COA4, COG4, COG6, COG7, COMMD3, COMMD4, COMMD9, COP1, COPA, COPB2, COPE, COPS3, COPS5, COPS6, COPS7A, COPS7B, COQ10B, COQ5, COX14, COX15, COX7A2L, CPSF1, CPSF2, CPSF4, CRBN, CREM, CRK, CRKL, CRTC2, CRY2, CRYZL1, CSF1R, CSNK1A1, CSNK1D, CSNK1E, CSNK1G2, CSNK2A1, CSNK2A2, CSTF1, CSTF3, CTBP1, CTCF, CTDNEP1, CTDSPL2, CTNNB1, CTNNBL1, CTR9, CTTN, CUL1, CUL3, CUL4A, CUL5, CUL9, CUX1, CXADR, CYB5B, CYB5R1, CYLD, CZIB, DAP3, DAZAP1, DCAF10, DCAF12, DCAF5, DCAF6, DCTN2, DCTN3, DCTN4, DCUN1D1, DCUN1D4, DDB1, DDRGK1, DDX18, DDX19A, DDX23, DDX24, DDX41, DDX42, DDX49, DDX6, DEDD2, DEF8, DENND4A, DENR, DEXI, DGUOK, DHPS, DHX30, DHX36, DHX38, DHX8, DHX9, DICER1, DIP2A, DIS3L, DLST, DMWD, DNAJA1, DNAJA2, DNAJB12, DNAJB14, DNAJB6, DNAJC1, DNAJC10, DNAJC13, DNAJC15, DNAJC19, DNAJC21, DNAJC7, DNAJC8, DNMT3A, DOCK7, DOP1A, DPH1, DPH7, DPP8, DRG1, DTWD1, DVL1, DVL2, DYM, DYNC1I2, E2F4, ECPAS, ECSIT, EDC4, EDRF1, EEF1D, EEF2, EEIG1, EFR3A, EFTUD2, EGLN1, EHMT1, EIF1AD, EIF1AX, EIF1B, EIF2AK1, EIF2AK4, EIF2B1, EIF2B5, EIF2S1, EIF2S3, EIF3B, EIF3C, EIF3CL, EIF3I, EIF3M, EIF4A1, EIF4A2, EIF4A3, EIF4B, EIF4E, EIF4E3, EIF4ENIF1, EIF4G1, EIF4G2, EIF4H, EIF5, EIF5A, ELAC2, ELAVL1, ELF2, ELOF1, ELOVL1, ELOVL5, ELP1, ELP2, ELP5, EMC1, EMC4, EMC7, ENTR1, ENY2, EP300, EP400, EPN1, EPRS1, EPS15L1, ERAL1, ERBIN, ERC1, ERCC3, ERCC6L2, ERF, ERGIC1, ERP44, ESD, ESYT2, ETNK1, EWSR1, EXD2, EXOC2, EXOC3, EXOC4, EXOC7, EXOSC10, EXOSC2, EXOSC3, EXOSC6, EZH1, FAF1, FAF2, FAM120B, FAM13B, FAM193A, FAM204A, FAM219B, FAM32A, FAM53C, FAM76B, FASTKD2, FBH1, FBRS, FBRSL1, FBXL5, FBXO11, FBXO28, FBXO3, FBXO8, FBXO9, FBXW4, FBXW5, FDPS, FEM1A, FEM1B, FEM1C, FHIP2A, FHIP2B, FIP1L1, FIS1, FLCN, FN3KRP, FNIP1, FNTA, FOXJ3, FOXK2, FXR1, FZR1, G3BP1, GABARAP, GALK2, GALNT11, GART, GATC, GBF1, GCC2, GDI2, GET3, GET4, GFM1, GFM2, GGNBP2, GGPS1, GHITM, GIGYF1, GIGYF2, GLO1, GLOD4, GLYR1, GOLGA4, GOLT1B, GON4L, GORASP2, GOSR1, GOSR2, GPAT4, GPATCH8, GPS1, GPS2, GRB10, GSPT1, GTF2A2, GTF2F1, GTF2H1, GTF3A, GTF3C3, GTF3C5, GTPBP1, GUK1, GYS1, H1-10, H2AZ2, HACD2, HAPSTR1, HARS1, HAX1, HCFC2, HDAC2, HDGF, HDGFL2, HDLBP, HEATR1, HELZ, HERC1, HERC2, HERC4, HERPUD2, HEXIM1, HGS, HIBCH, HIKESHI, HINT3, HM13, HMCES, HMG20A, HNRNPA0, HNRNPA1, HNRNPA2B1, HNRNPC, HNRNPDL, HNRNPH2, HNRNPH3, HNRNPK, HNRNPL, HNRNPR, HNRNPU, HNRNPUL1, HSD17B12, HSF1, HSP90AB1, HSPA14, HSPA8, HSPBP1, HUS1, HUWE1, HYCC2, IAH1, IARS1, IARS2, IBTK, ICE1, IFNAR1, IFRD1, ILKAP, ILRUN, IMMT, IMP3, IMP4, INPPL1, INTS1, INTS11, INTS4, INTS6, INTS8, INVS, IP6K1, IPO11, IPO5, IPO7, IPO8, IREB2, IRF2BP2, ISCU, ISG20L2, IWS1, KANSL2, KARS1, KAT5, KCMF1, KCTD15, KCTD20, KCTD3, KDM1A, KDM3A, KDM3B, KDM4A, KDM4C, KDM5A, KDSR, KEAP1, KHDC4, KHDRBS1, KHSRP, KIAA0232, KIAA0319L, KIAA1191, KLHDC10, KLHDC4, KLHL12, KLHL21, KMT2A, KMT2C, KMT2E, KPNA1, KPNA3, KPNA4, KPNA6, KPNB1, KRIT1, KRR1, KXD1, KYAT3, LAMTOR5, LARS1, LAS1L, LDB1, LDHA, LEMD3, LGMN, LIN7C, LMBR1, LMBRD1, LONP1, LRCH3, LRP11, LRP6, LRRC41, LRRC47, LRRC58, LSG1, LSM1, LSM10, LSM12, LSM14B, LSM4, LTAP1, LTBR, LTN1, LTO1, LUC7L3, LYPLAL1, LZIC, LZTR1, MAF, MAN1A2, MAP2K5, MAP2K7, MAP3K13, MAP3K2, MAP3K5, MAP3K7, MAP4K3, MAPK14, MAPK1IP1L, MAPK8, MAPKAP1, MAPKAPK5, MARCHF2, MARCHF6, MARCHF7, MARCHF8, MARF1, MARK2, MARK3, MAU2, MBD1, MBD3, MBD4, MCM3AP, MDH2, MEAF6, MED1, MED10, MED12, MED13, MED14, MED16, MED24, MED28, MED4, MED6, MED8, MEF2D, METTL22, METTL2B, METTL5, METTL9, MEX3C, MGRN1, MGST3, MIA3, MIB1, MIEF1, MIEN1, MINDY3, MKNK1, MKRN2, MLF2, MLLT10, MMADHC, MNT, MOB4, MOCS2, MOGS, MON2, MORF4L1, MORF4L2, MOV10, MPG, MPHOSPH8, MPI, MRPL16, MRPL18, MRPL19, MRPL2, MRPL21, MRPL23, MRPL27, MRPL28, MRPL3, MRPL32, MRPL38, MRPL4, MRPL43, MRPL55, MRPL9, MRPS22, MRPS26, MRPS33, MRPS34, MRPS5, MRPS7, MRRF, MRS2, MSL1, MSL3, MTA2, MTAP, MTDH, MTFR1, MTFR1L, MTG1, MTG2, MTMR12, MTMR6, MTOR, MTREX, MTUS1, MUS81, MVD, MYO18A, MYSM1, NAA25, NAA35, NAA38, NAA50, NAA60, NAB2, NAE1, NAF1, NAGK, NAP1L1, NAP1L4, NAPA, NARF, NAXD, NAXE, NBAS, NBN, NCAPH2, NCBP1, NCBP2, NCBP3, NCOA2, NCOA6, NCOR1, NDN, NDUFA10, NDUFA12, NDUFA13, NDUFA2, NDUFAB1, NDUFB6, NDUFB7, NDUFB8, NDUFS8, NDUFV1, NDUFV3, NEDD8, NEK9, NENF, NFE2L1, NFX1, NGLY1, NMD3, NMRAL1, NMT1, NOC2L, NOL3, NOLC1, NOMO1, NOMO3, NONO, NOP56, NOP9, NOSIP, NPEPL1, NPIPB4, NPIPB5, NPLOC4, NR2C2, NSD3, NSFL1C, NSMAF, NSMCE2, NSMCE4A, NSUN2, NUB1, NUBP2, NUCB1, NUCKS1, NUDC, NUDT21, NUDT5, NUFIP2, NUMA1, NUP107, NUP133, NUP153, NUP188, NUP205, NUP214, NUP42, NUP50, NUP54, NUP62, NUP85, NUP88, NUP98, NUTF2, OARD1, OCIAD1, ODR4, OGA, OGDH, OGFR, OPA1, ORC3, ORC4, OS9, OSBP, OSBPL2, OXA1L, PABPN1, PAF1, PAFAH1B2, PAIP1, PANK4, PAPOLA, PARK7, PATL1, PAXBP1, PBRM1, PCBP1, PCGF5, PCID2, PCMTD1, PCNP, PCYT1A, PDCD6, PDGFC, PDHA1, PDHX, PDK2, PDLIM5, PDPK1, PDS5A, PES1, PEX1, PEX13, PEX14, PEX16, PEX3, PFDN1, PGM3, PGRMC2, PHC2, PHC3, PHF10, PHF20, PHF20L1, PHF3, PHKB, PHPT1, PHRF1, PICALM, PIH1D1, PIK3C3, PIK3CA, PIKFYVE, PIP4P1, PIP5K1A, PITPNA, PITRM1, PLBD2, PLPBP, PLXNB2, PMPCB, PMVK, PNRC1, POLE3, POLR2A, POLR2B, POLR2E, POLR2G, POLR3E, POLRMT, PPCS, PPFIA1, PPHLN1, PPIL3, PPM1A, PPM1G, PPP1R15B, PPP1R7, PPP1R8, PPP2CA, PPP2CB, PPP2R1A, PPP2R5C, PPP2R5D, PPP2R5E, PPP4C, PPP4R2, PPP4R3A, PPP4R3B, PPP5C, PPP6C, PPP6R1, PPP6R2, PPWD1, PRCC, PRDM4, PRDX2, PRICKLE4, PRKAA1, PRKACA, PRKAG1, PRKAG2, PRKCSH, PRKDC, PRKRA, PRMT1, PRMT2, PRMT7, PRPF38B, PRPF39, PRPF8, PRPSAP2, PRR12, PRRC2B, PRRC2C, PSENEN, PSMA1, PSMA3, PSMA4, PSMA7, PSMB1, PSMB2, PSMB3, PSMB4, PSMB5, PSMB7, PSMC2, PSMC4, PSMC5, PSMD1, PSMD10, PSMD11, PSMD12, PSMD13, PSMD2, PSMD3, PSMD4, PSMD6, PSMD8, PSME1, PSME3, PSME4, PSMF1, PSPC1, PTAR1, PTCD3, PTDSS1, PTDSS2, PTEN, PTGES3, PTPA, PTPN2, PTPN23, PTS, PUF60, PUM1, PUM2, PURB, PWP1, PYCR2, PYURF, QRICH1, QSER1, R3HCC1, R3HDM4, RAB12, RAB18, RAB1A, RAB1B, RAB21, RAB22A, RAB2A, RAB3GAP1, RAB3GAP2, RAB4A, RAB4B, RAB5A, RAB5B, RAB5C, RABGAP1, RABGGTB, RACK1, RAD21, RAD54L2, RAF1, RALGAPA1, RALGAPB, RALY, RAN, RANBP1, RANBP2, RANBP3, RARS2, RBBP4, RBBP6, RBM15, RBM22, RBM26, RBM27, RBM39, RBM4, RBM42, RBM5, RBM7, RBPJ, RC3H1, RC3H2, RCN1, RELA, REPS1, RER1, RERE, RETREG3, REV3L, REX1BD, REXO2, RFC1, RFX5, RGPD6, RGPD8, RHEB, RHOT1, RHOT2, RICTOR, RIF1, RIMOC1, RIPK1, RLIM, RNASEH2C, RNF10, RNF111, RNF114, RNF123, RNF126, RNF139, RNF167, RNF181, RNF20, RNF4, RNF41, RNF44, RNF6, RNPS1, RO60, RPA1, RPAIN, RPE, RPL13A, RPL15, RPL18A, RPL3, RPL7L1, RPP14, RPRD1B, RPRD2, RPS27L, RPTOR, RRAGA, RRAGC, RRN3, RSBN1L, RTCA, RTF1, RTF2, RUFY1, RUVBL2, RWDD1, SAMM50, SAP18, SAP30BP, SART3, SCAND1, SCAP, SCO1, SCYL1, SDAD1, SDF2, SDF4, SDHAF2, SEC13, SEC16A, SEC23IP, SEC24A, SEC24B, SEC24C, SEC31A, SEH1L, SEL1L, SELENOH, SELENOT, SENP2, SENP3, SENP5, SERF2, SERP1, SETD2, SETD3, SETD5, SF3A2, SF3A3, SF3B1, SF3B2, SFPQ, SFSWAP, SGK3, SH3BP5L, SHARPIN, SHC1, SHOC2, SIRT1, SIVA1, SKA2, SKIC3, SKP1, SLBP, SLC20A1, SLC25A11, SLC25A28, SLC25A46, SLC25A51, SLC30A7, SLC30A9, SLC38A9, SLC39A11, SLC39A9, SLC71A1, SLU7, SMAD1, SMAD5, SMARCA2, SMARCAD1, SMARCB1, SMARCC1, SMARCE1, SMG1, SMG5, SMG6, SMG7, SMIM30, SMS, SMU1, SNAPIN, SND1, SNF8, SNRNP200, SNRNP40, SNRPA1, SNRPC, SNX12, SNX13, SNX14, SNX17, SNX19, SNX29, SNX3, SOCS5, SOS1, SOS2, SP1, SPATS2, SPCS1, SPEN, SPG21, SPOPL, SQSTM1, SRCAP, SRP14, SRP54, SRP68, SRP9, SRPRB, SRRM1, SRRM2, SRSF1, SRSF11, SRSF2, SS18, SSBP2, SSNA1, SSR1, SSU72, ST13, STAG1, STAM2, STAU1, STIP1, STK11, STK40, STRAP, STRIP1, STRN3, STRN4, STT3B, STUB1, STX16, STX17, STX18, STX4, STX6, STXBP3, SUCLA2, SUDS3, SUGP1, SUMO1, SUMO3, SUN1, SUPT16H, SUPT20H, SUPT4H1, SUPT5H, SUPT6H, SURF4, SYAP1, SYMPK, SYNRG, SZT2, TAB1, TAB2, TADA3, TAF1, TAF1D, TAF2, TAF7, TARDBP, TASOR, TASOR2, TATDN1, TBC1D10A, TBC1D14, TBC1D15, TBC1D17, TBC1D9B, TCF12, TCF25, TCP1, TDG, TENT2, TENT4A, TERF1, TESK1, TFCP2, TFDP1, TFG, THAP11, THAP4, THBS3, THOC5, THRAP3, THUMPD3, THYN1, TIAL1, TIMCC, TIMM10B, TIMM17A, TIMM44, TIMMDC1, TIPRL, TLE5, TLK1, TLK2, TM2D3, TM7SF3, TM9SF4, TMCC1, TMCO1, TMED7, TMED9, TMEM126A, TMEM126B, TMEM127, TMEM135, TMEM14C, TMEM160, TMEM161B, TMEM167B, TMEM203, TMEM230, TMEM259, TMEM33, TMEM62, TMF1, TMPO, TMX2, TMX4, TNKS2, TNPO1, TNPO3, TNRC6A, TNRC6B, TOB1, TOMM40, TOMM70, TOP2B, TOP3A, TOR1A, TOX4, TPD52L2, TPP2, TPRG1L, TPT1, TRA2A, TRAK1, TRAPPC1, TRAPPC10, TRAPPC11, TRAPPC8, TRIM33, TRIO, TRIP11, TRIP12, TRIQK, TRIR, TRMT11, TRNT1, TRPC4AP, TRPM7, TSC22D2, TSG101, TSLIG1, TSLIG3A, TSN, TSR3, TSSC4, TTC21B, TTC31, TUBGCP2, TUBGCP3, TUFM, TVP23B, TXLNA, TXN2, TXNDC12, TXNL4A, U2AF1, U2AF2, U2SURP, UBA5, UBAC1, UBAC2, UBALD1, UBE2D2, UBE2D3, UBE2E3, UBE2F, UBE2G2, UBE2H, UBE2J2, UBE2Q1, UBE2R2, UBE2V1, UBE3A, UBE4A, UBE4B, UBR1, UBR2, UBR4, UBR5, UBXN1, UBXN4, UBXN7, UCK1, UCKL1, UFL1, UGGT1, UHRF2, UIMC1, ULK1, UNG, UPF1, UQCC1, URGCP, URI1, URM1, USB1, USF2, USP1, USP10, USP14, USP16, USP22, USP24, USP33, USP34, USP36, USP39, USP4, USP47, USP48, USP7, USP8, USP9X, UXT, VAPA, VCP, VDAC3, VEZF1, VIRMA, VMP1, VPS26A, VPS35, VPS35L, VPS39, VPS41, VPS4A, VPS50, VPS53, VPS54, VPS72, VPS8, VRK2, VRK3, VWA8, WAC, WAPL, WASHC3, WASHC5, WASL, WBP11, WDR11, WDR13, WDR20, WDR33, WDR36, WDR45B, WDR5, WDR74, WDR82, WDTC1, WIPI2, WRNIP1, XPO6, XPO7, XPOT, XRCC5, XRCC6, XRN1, XRN2, YARS1, YIF1B, YIPF3, YIPF5, YIPF6, YKT6, YME1L1, YPEL2, YPEL5, YTHDC2, YTHDF2, YTHDF3, YWHAB, YY1, YY1AP1, ZBED6, ZBTB10, ZBTB11, ZBTB35, ZC3H11A, ZC3H14, ZC3H18, ZC3H4, ZCCHC14, ZCCHC8, ZDHHC6, ZFAND3, ZFAND5, ZFPL1, ZKSCAN8, ZMPSTE24, ZMYM2, ZMYM4, ZMYND8, ZNF146, ZNF207, ZNF24, ZNF276, ZNF280D, ZNF292, ZNF326, ZNF33A, ZNF394, ZNF395, ZNF451, ZNF460, ZNF561, ZNF562, ZNF609, ZNF623, ZNF638, ZNF644, ZNF652, ZNF655, ZNF800, ZNF846, ZNG1E, ZNRD2, ZRANB1, ZSCAN29, ZSWIM6, ZSWIM8, ZYG11B
